Gene lists read by software from the paper's tables and supplementary files (Rummagene). Names were converted to human gene symbols, whatever the organism studied; row order is not kept.

Genes (30): PSAP, DNASE2, CDC42, TG, SEMA4B, MFAP4, DDT, PLEK, MAPT, SFTPB, APOA2, RAB10, NPC2, RAB11B, CD9, C1QA, C7, CD59, SELENOP, RPS27A, ARF1, LCN2, GPLD1, ADH5, MEGF10, MGP, MT2A, THBS1, CYTL1, GRN
Column: BM-OLF-D6BM01160H-s001.pdf-0-Gene

Genes (38): FAP, LAMB1, ACTN1, QSOX1, MARCKS, ICAM3, LASP1, CALD1, MT1E, PLTP, C8G, DPYS, EEF1A1, HABP2, PCYOX1, TLN1, VCAM1, COTL1, PROZ, GGH, QPCT, FERMT3, SULT1E1, THBS4, PGLYRP1, ADPRH, EFEMP1, PLA2G7, APOC2, CFP, NME2, CHIA, C4BPA, SMPD1, C1QTNF3, SPP2, ADAMTSL4, COL5A1
Column: BM-OLF-D6BM01160H-s001.pdf-1-Gene

Genes (19): EML2, YWHAG, HSP90AA1, LBP, SHBG, GSTA2, VTN, ROBO4, LGALS3BP, PLXDC2, FN1, ADK, PGD, F13A1, PYGL, LRP1, FBLN1, CTSZ, CD109
Column: BM-OLF-D6BM01160H-s001.pdf-2-Gene

Genes (8): PTPRZ1, AOC3, IGF1, SCGB2A2, LMAN2, COL11A2, CBLN4, ANXA5
Column: BM-OLF-D6BM01160H-s001.pdf-3-Gene

Genes (11): CLEC11A, FAM3C, F10, TUBB1, AGRN, GPLD1, APOF, F7, AKR1A1, B4GALT1, C5
Column: BM-OLF-D6BM01160H-s001.pdf-4-Gene

Genes (11): PTPRZ1, MT1A, F10, TMEM132C, AOC3, SPINK5, SERPINF2, GNB4, AGRN, UBQLN1, IGFBP4
Column: BM-OLF-D6BM01160H-s001.pdf-5-Gene

Paper: PMC13691587
